Paper: PMC11239565
Gene lists read by software from the paper's tables and supplementary files (Rummagene). Names were converted to human gene symbols, whatever the organism studied; row order is not kept.

Column: uxae032_suppl_supplementary_data_s1.pdf-1-FAIM
Genes (37): APOBEC3D, ASB6, BLOC1S4, CARHSP1, COX19, DNAJC19, EMP3, EXD3, GDF11, HEMK2, HMGCS1, HSPB1, IKBKB, IL2RG, LMBR1L, MED25, MGAT1, MON1A, MOV10, MTG2, NAGLU, NRBP2, OPA3, PANK4, PEX10, PRMT7, PUSL1, RAB24, RBM10, RNF126, SMYD4, TCEAL1, TP53BP1, VARS2, WDR55, ZDHHC12, ZNF691

Column: uxae032_suppl_supplementary_data_s1.pdf-2-PACS2
Genes (40): AK6, AKAP17A, C1QTNF6, CDK20, CYTH2, DBT, DNAAF10, DTNB, FKBP14, GGPS1, GTF2H4, HNRNPA1, HSD17B12, HYOU1, IL21R, JMJD8, JRKL, MLST8, NCKIPSD, OTUB1, PPP1R35, PRR29, PTPN7, ROGDI, RPSA2, RPTOR, RTL10, SDR39U1, SFR1, SLC25A45, SSNA1, SUCLA2, TMEM223, TRIM68, TUT1, USP36, VAMP4, WAS, ZNF382, ZNF562

Column: uxae032_suppl_supplementary_data_s1.pdf-3-C6orf203
Genes (42): AMPD2, ARHGEF19, BCL9L, C17orf67, CCDC107, CDK5RAP3, DDX39B, DNM2, EIF2S2, FGFBP3, HELB, HMG20B, ITPK1, LAMP1, MAPKBP1, MAST3, MCRS1, MOB3C, MSTO1, MXD4, P4HTM, PARD6B, RAB40B, RNF166, RNH1, RPL13, SGTA, SHFL, SIGIRR, SLC38A12, SLX1A, SLX1B, SPDYE1, TMEM140, TRNT1, TUBGCP4, UBE2I, USP11, VASP, ZDHHC18, ZNF391, ZNF524

Column: uxae032_suppl_supplementary_data_s1.pdf-4-ZNF813
Genes (43): AKTIP, BAZ1B, CD84, CDC50B, CEP72, CLN3, DNASE1L1, DOT1L, DYNLT3, ELF4, GEMIN6, GID4, GIMAP4, GIMAP7, GTPBP6, GZMM, HM13, HTRA2, ITPKC, KDF1, KLHDC7B, LAT, MAP3K3, MED24, NAT9, NUAK2, NXF1, PKM, PTMA, RALGPS1, RINL, SHISA5, SLC12A9, SLC39A13, SREBF2, TMEM120B, TMEM41B, TMSB10, TYSND1, XAF1, YDJC, ZNF564, ZNF678

Column: uxae032_suppl_supplementary_data_s1.pdf-5-ZNF76
Genes (43): ACADVL, AMT, AP5S1, ATG9B, CEACAM21, CEP128, CLUH, CPT1B, CTDNEP1, DGAT1, DHX30, DUSP18, EXOSC6, FGD3, FRMD8, IP6K1, IQSEC1, KIAA1143, KIFBP, LTA, MCAT, MEAK7, MYO1G, NLRC3, PIGO, PIGV, PLA2G12A, PLCB2, PSTPIP1, RPP25L, RRP9, SARM1, SHARPIN, STARD3, STING1, TMEM143, TRMU, TSPAN31, TWF2, UBXN11, VTA1, ZBTB48, ZNF550

Column: uxae032_suppl_supplementary_data_s1.pdf-6-ZDHHC16
Genes (43): ABCF3, ANKRD36B, BCKDK, C1GALT1C1, C1orf216, CCDC124, CFL1, CHST12, CNOT11, CYB561D1, CYB5R5, FARSA, FCSK, GCSAM, GRK2, INO80E, KNOP1, LTB4R, MAPK8IP3, MPHOSPH8, NOC2L, NOP9, NUCB1, NUDT14, PHRF1, POM121, POR, PPME1, PTDSS2, RIPOR1, RNF40, SNRNP70, TAGLN, TAOK2, TRAPPC2, TRAPPC9, TRMT1L, UTP11, WIPF2, ZBTB17, ZC3H12D, ZER1, ZFYVE21

Column: uxae032_suppl_supplementary_data_s1.pdf-7-SCLY
Genes (45): ADISSP, APOL2, BIN3, BRD4, C14orf119, CARD11, CETN3, CHMP1A, EEF1B2, GPAA1, GPR137, GRAMD1A, IL18BP, KCNAB2, KCNQ1, KLF6, LYRM7, MAVS, MED7, MEGF6, MRPL12, MTHFSD, NFATC2IP, NPRL3, NUS1, PAQR8, PHF1, PIP4P1, PRKX, SH3GLB2, SHLD2, SKIC2, TMEM109, TMEM234, TNFRSF1A, TNFSF12, TRAPPC12, URGCP, URM1, WDR18, WDTC1, ZBP1, ZFTRAF1, ZNF181, ZNRD2

Column: uxae032_suppl_supplementary_data_s1.pdf-8-GBP1
Genes (38): AARS2, AGPAT2, AIRIM, BAHD1, CHORDC1, CYTH4, EID2B, FAM193B, FAM89B, GLRX2, H2AX, KLHL21, MGAT4B, MGME1, NELFB, OTUD5, PIM3, PLD2, PODXL2, PPIL1, PSMC1, RIPK3, SDHAF1, SLC35A2, SLC48A1, SLF2, SPDYE2, SPDYE2B, TCOF1, TRAPPC1, TTC31, UBAP1, XRCC3, ZFP3, ZFP36, ZNF598, ZNHIT2, ZSWIM8

Column: uxae032_suppl_supplementary_data_s1.pdf-9-STRN4
Genes (41): ACOT2, ARL10, ARMC6, ASF1A, BORCS6, CD40LG, CREBZF, CYBC1, DPY30, DUS1L, ENSA, FBXO48, IFFO2, MCRIP2, NDUFAF1, NEURL4, NLRX1, NUDT18, NUDT22, PCNT, PET100, PRR13, PTPA, RAB4B, RABL6, RGPD8, RNF31, RXRB, SERF2, SLC67A1, SORD, TAF1A, TAGLN2, TCAF2, THOC3, TMEM91, TOLLIP, TRIM74, UBB, YIF1B, ZNF408

Column: uxae032_suppl_supplementary_data_s1.pdf-10-MTRNR2L9
Genes (41): ABI3, ABTB1, ACTB, AP1G2, ATG7, B4GALT7, C12orf43, CARNS1, DDTL, DLGAP4, ENDOV, EVA1C, FBRS, FBXO46, GRAMD4, GYS1, IFI44L, IRF9, MAPK7, MARK2, MID1IP1, OXLD1, PHLDB3, PIGM, PPP1R18, PSD, RBM42, RGPD6, RUSC1, SFI1, SYMPK, TESK1, TMUB2, TRIP11, UBQLN4, UNC93B1, UQCC1, ZNF316, ZNF544, ZNF791, ZNF879

Column: uxae032_suppl_supplementary_data_s1.pdf-11-TRAF7
Genes (36): ALKBH6, ATF6B, ATG4D, C5orf15, CSK, CSRNP2, CXXC1, DCPH1, ELOC, FBXL15, GRK6, HDAC6, HMGA1, IL4R, ISYNA1, LENG8, MKNK2, MSANTD2, PDCD7, PLA2G4B, POLG, PPP1R11, PRR14, RALGDS, RPL18A, SANBR, SH2D2A, SMARCA4, STK25, TJP3, TOMM40, TRIM8, TTLL3, UST, VARS1, ZNF626

Column: uxae032_suppl_supplementary_data_s1.pdf-12-FAM89A
Genes (42): ANKMY1, APIP, BATF, BSG, CCDC71, CEP250, COX17, CTDP1, CYB561D2, DCUN1D3, DHFR2, DHRS13, DOK2, DPH2, EHBP1L1, EXOSC4, FDX2, FXR2, GAK, GCLM, GSTM2, HAPLN3, IL17RC, JUND, KEAP1, KLHL34, MED26, NBPF26, PCSK7, PDK2, PICK1, PROCA1, PTPN23, REEP4, RNF185, RSRP1, SDHD, SLC8B1, TJAP1, TMEM94, TTLL12, VPS9D1

Column: uxae032_suppl_supplementary_data_s1.pdf-13-EFHD2
Genes (39): ABHD8, AEBP2, ASPSCR1, CBX7, CCZ1, CDK11A, DDX11, GCDH, GGA1, HSPBP1, IKBIP, IL32, IMPDH1, KAT2A, LRSAM1, LSP1, MAFG, MAP4K1, MEN1, NPHP4, NT5DC3, PLGLB1, PLGLB2, PPP1R9B, PTPRCAP, RALGAPA1, SBF1, SH3BP1, SMG5, SPOUT1, TMEM184B, TMIE, TRMT1, TSPAN17, ZFPL1, ZNF17, ZNF212, ZNF37A, ZNF516

Column: uxae032_suppl_supplementary_data_s1.pdf-14-IFIT1
Genes (41): AMACR, AP1S1, ATG9A, BBLN, CHST7, CTU2, CYCS, DDX51, DUS3L, FERMT3, FKBP1A, GALK1, GATA3, GMIP, HYPK, IRF2BPL, LMF1, MAZ, MBD3, MTCL3, MYC, MZF1, NAA60, PATJ, PIK3CD, PRKD2, PROSER3, PSKH1, PTRH1, REPIN1, SLC25A25, SLC26A6, SRSF1, STX5, TAF6, THOP1, TMEM63A, TSNARE1, ZNF672, ZNF680, ZNF74

Column: uxae032_suppl_supplementary_data_s1.pdf-15-AHSA2
Genes (40): ANKRD13D, AP1B1, ARMC10, ARSA, C16orf86, CCDC97, CES2, CIAO2B, CNKSR1, COL6A1, DHX34, DPP7, EDC4, EEF2KMT, ELOVL1, GATD1, HDAC7, ITGA5, LFNG, LRRC47, MEMO1, MYBBP1A, MYO18A, PRKAR1B, RCCD1, RFX2, RNF5, SLC25A23, SLC25A42, SLC39A3, ST6GALNAC1, TSEN54, TSSC4, ZBED8L, ZC3H7B, ZGPAT, ZNF322, ZNF446, ZNF497, ZNF500

Column: uxae032_suppl_supplementary_data_s1.pdf-16-MOSPD3
Genes (41): AAMP, ABCD1, ACBD4, ARHGEF39, ATP6V0C, C11orf24, C8orf82, CEBPB, CHPF2, CLDN15, ELL, GPR35, HGS, KLHL22, LRRC61, MAP4K2, MOB2, P2RX7, PCNX3, PGS1, PIGBOS1, POMT1, PPP6R1, RAB11FIP5, RFNG, RGS12, SAMD12, SCNN1D, SCRIB, SIRT7, SLC26A11, SLC27A3, SLC2A4RG, SLC33A2, TBC1D24, TMBIM1, TNFRSF14, TNFSF10, TUBG2, ULK3, YJU2B

Column: uxae032_suppl_supplementary_data_s1.pdf-17-CTBP1
Genes (41): AGAP6, AP5B1, ARL8A, BICDL1, BMP8A, CDAN1, CHRNB1, CRTC1, DGKQ, EHD4, ENDOG, GMPPB, GPAT2, HELZ2, JAK3, LLPH, LSR, MBD6, MCOLN1, MYO1C, NAALADL1, PKN3, PLD3, PPDPF, PPP2R3B, RGS3, RTEL1, RTL8A, SLC19A1, SLC38A7, SPATA6, SRP9, TAPBP, TBC1D17, TIMM23B, TOR2A, TRIM62, USP19, VIPR1, ZNF48, ZNF764

Column: uxae032_suppl_supplementary_data_s1.pdf-18-CAPN10-AS1
Genes (43): ARL16, BET1, CANT1, CCDC9, CD58, CDIP1, CDK13, D2HGDH, EML2, FAM161B, FBXO2, GOLGA7B, GON7, H1-10, HIP1R, HSPA1A, IGSF9B, JMJD4, KLHL26, MED15, MEGF8, MICAL3, PAGR1, PNPLA2, RCN1, RHOF, RPL10, RPL29, SLC27A4, SPIN2B, SPSB3, STK11IP, SUN2, SYTL1, TBCCD1, TMEM161A, TMEM86B, TRIM3, TXNRD2, ZNF276, ZNF319, ZNF335, ZNF420

Column: uxae032_suppl_supplementary_data_s1.pdf-19-PGBD2
Genes (42): ACTR3C, ARFRP1, ARHGAP1, ARID3B, BCAT2, BLOC1S5, CCDC102A, CYSLTR2, DVL1, FBXL18, FHIP2B, GFOD2, GIMAP1, HECTD3, HES6, HEXD, HMGB1, IRF1, IRF5, KCTD17, LOC728743, LPAR5, MICAL1, MUC20, MVD, MYO1F, PIK3R2, RAB35, RDH13, RFXAP, RHBDF2, SEMA4C, SHC1, SLC17A9, SMIM30, SOCS2, STK11, UBE2T, WDR81, YIPF4, ZNF428, ZNF540

Column: uxae032_suppl_supplementary_data_s1.pdf-20-SLC9A3R1
Genes (39): ANGPT2, ARHGAP33, C14orf132, CBX6, CLPTM1, CNTNAP1, CUL7, DCAF15, DEXI, DMPK, E4F1, EPHA1, FAM222B, GRINA, HSF1, INPPL1, KATNB1, LDOC1, MOB3A, MOGS, NLRP1, OSBPL7, PIM1, PTCD1, PTGER2, RAB11FIP3, RHBDD3, RPS25, SNAPC2, SORBS3, ST6GALNAC4, TICAM1, TIMM29, TMUB1, TRIM65, TYMP, WBP2, ZNF574, ZNF771

Column: uxae032_suppl_supplementary_data_s1.pdf-21-ENKD1
Genes (41): ALDH16A1, ALG12, APBA3, ASAH2B, CAMTA2, CCDC106, CD200R1, CHERP, DDA1, ELK1, EPN1, FOXP3, FPGS, GNG10, GPR22, HID1, HSCB, IBA57, IKBKE, INTS1, MATCAP1, MIIP, NAIP, NCLN, PFAS, PHLDA1, PITPNM1, PLEKHH2, PRR5, PWWP2B, QTRT1, RASGRP2, RGL2, SHKBP1, SLA2, SLC16A3, SPTB, TBL3, TMEM121, USP5, WDR6

Column: uxae032_suppl_supplementary_data_s1.pdf-22-RNR2
Genes (42): ACSS1, AGFG2, ANKS3, BIK, CACTIN, CALHM2, CERS4, CLCN7, CPNE2, DBP, DNASE1, DND1, FASTK, GGT7, GPR68, GPR82, HRAS, IER2, IL10RA, KLC4, LRFN3, LRRC56, MAN2C1, MED22, MINK1, NICOL1, NPDC1, PARD6A, SLC66A2, SPATC1L, SPCS2, ST3GAL2, TEDC1, TEF, TIPE2, TLE5, TNFRSF25, TSPAN4, VAC14, ZNF613, ZNF696, ZNF785

Column: uxae032_suppl_supplementary_data_s1.pdf-23-CD6
Genes (41): ARL17A, CAPN10, CCDC85B, CD2BP2, CROCC, DNAI2, DNAJC30, DNASE2, DPP3, EBLN2, EME2, GIPC1, HDAC5, HILPDA, KLC2, LIME1, LLGL2, LY6E, MAP1LC3A, MBOAT7, MC1R, MICOS10-NBL1, PIEZO1, PLA2G15, PLCH2, POLR2J3, PPP2R5B, PRPF40B, PTMS, PVRIG, RABL2B, RASAL3, RECQL5, RUNDC1, SCAMP4, SF3A2, SPNS1, SPRYD3, TMEM185A, WIZ, ZNF784

Column: uxae032_suppl_supplementary_data_s1.pdf-24-TNK1
Genes (42): ADAM15, ANTKMT, B3GAT3, BCL2L1, C19orf44, CDK2AP2, CPLANE2, DLG4, DNAJB6, E2F2, EFEMP2, FANCA, FDXR, GTF2H2C_2, GTPBP3, HOMEZ, KRABD2, LPCAT4, MVP, MYO6, NOXA1, ORAI2, PCYT2, PHF23, PLEKHG3, RBM14, RELT, RPL17, RPS10, SELENOO, SIT1, SLC68A1, SMAD9, ST6GALNAC6, TBC1D10B, TBC1D2, THAP8, TMEM187, TRAF2, UBE2M, ZC3H10, ZYX

Column: uxae032_suppl_supplementary_data_s1.pdf-25-ZNF513
Genes (39): ANKRD23, ARFGAP1, ARHGEF1, ARHGEF5, ATP13A1, CAPN15, CCDC126, CDK16, CHAC2, COQ8B, CRIP2, CSF1, DOK1, FTH1, GNB1L, HDAC11, HPS6, HYAL2, LAG3, LIPE, LZTS2, MAP3K6, NUDT3, OGFOD2, PAIP2B, PCSK1N, PRDM11, RGS19, SLC1A5, SLC2A6, TFEB, TMC8, TNF, TOP3B, TRMT61A, ZBTB7A, ZC2HC1C, ZNF692, ZNF816

Column: uxae032_suppl_supplementary_data_s1.pdf-26-HOOK2
Genes (35): ABCC10, ALS2CL, AMIGO3, ANO9, ARHGAP27, ATXN7L2, CCDC120, CCDC22, CD82, CITED4, EPHB4, F2RL2, FAM3A, FCHO1, GPR157, HAUS5, LTBP3, MROH6, MUS81, NUTM2G, PDLIM2, PGAP3, PIDD1, POLM, PRR7, RAB40C, RGS14, RGS16, S100A11, SMG9, TLCD4-RWDD3, TREML2, UBA7, ZFYVE28, ZNF444

Column: uxae032_suppl_supplementary_data_s1.pdf-27-LOC100288778
Genes (40): APBB3, ATP13A2, CD7, CEP131, DBNDD1, DTX2, DVL2, FAM234A, FCHSD1, FUZ, GHDC, KCNC4, LRP10, LZTR1, MRM1, NUMBL, PFKL, POLRMT, PSD4, RAD9A, RAP1B, RARA, RLN3, RNPEPL1, SAMD4B, SCO2, SH3GL1, SREBF1, SULT1A4, TBC1D10C, TEPSIN, TGFB1, TNFRSF18, TOM1, TVP23B, TYK2, ZBTB42, ZNF213, ZNF668, ZNF786

Column: uxae032_suppl_supplementary_data_s1.pdf-28-BANF1
Genes (34): ADCK5, AEBP1, AK1, ATAD3A, BRICD5, CCR8, CENPT, FBXW5, GPSM1, HAGHL, IL27RA, INO80B, JMJD7-PLA2G4B, JUNB, KLHL17, LIN7C, LOXL1, LTB, MAP3K10, MAPRE3, NEK8, NFKB2, PIGQ, PNPLA6, PPP1R3F, PRXL2B, RUSF1, SLC10A3, SPPL2B, SRGAP2B, WDR90, ZBTB22, ZNF28, ZNF66

Column: uxae032_suppl_supplementary_data_s1.pdf-29-SAMD10
Genes (35): AIDA, CFAP298-TCP10L, CYP3A5, E2F6, FAM43A, FIZ1, FRMD5, GDI1, HMGN1, IDUA, KCNJ13, LRFN1, MIB2, NOS3, PABPN1, PEX6, PLEKHF1, PPIA, PPP1R15A, PTGES2, RPL23A, RPUSD1, RTL8C, SGSM2, SH3TC1, SLC75A1, SLX9, STX1A, TMC6, TMEM150C, TMEM201, TRADD, TUBGCP6, ZDHHC8, ZNF853

Column: uxae032_suppl_supplementary_data_s1.pdf-30-NRAV
Genes (41): ARHGAP4, ATP2A3, B3GNT9, C19orf25, CCDC9B, CLASRP, CORO1B, CORO6, ENGASE, FBXO44, FIGNL2, FXYD7, FZR1, HACL2, KCNH3, KCTD7, LRCH4, MROH1, NDOR1, PDCD1, PDZD7, PLA2G6, PLEKHA4, PML, PYGO2, RAB11B, RIN1, SGSM3, SPHK2, SPINT1, STOML1, TFE3, TMEM175, TMEM191B, TPBG, TRIM56, USP20, ZBED3, ZFPM1, ZGLP1, ZNF710

Column: uxae032_suppl_supplementary_data_s1.pdf-31-GPSM3
Genes (37): ARHGDIA, ATAD3B, C1D, CACNA1H, CD151, CDK10, CIAO3, CORO7, FADS3, FAM133B, FLYWCH1, FOS, GGT1, GLI4, HCFC1R1, KCNH2, KCTD13, LIMD2, LPAR6, MAMDC4, MAP3K11, MFSD12, MTX1, NLRP6, OGFR, OLFM2, RENBP, SAP25, SCAF1, SH2D3A, SPDYE17, TERF1, TTC22, WNT1, ZNF208, ZNF547, ZNF837

Column: uxae032_suppl_supplementary_data_s1.pdf-32-NCDN
Genes (39): ADORA2A, ARHGEF4, B3GNT8, BAK1, BBC3, C18orf32, C1orf159, CAPS, CC2D1A, CNOT3, GDPD5, GNB2, HGH1, INPP5E, ISY1-RAB43, KIFC2, KLHL25, KRTAP16-1, LYL1, MICALL2, MYO5B, PKN1, PLSCR3, POLD1, RPS2, RPS6KA4, SCARF2, SH2D3C, SLC27A1, SLC35C1, TAF1C, TMEM229B, TONSL, TRAPPC14, TRIM47, USP35, ZDHHC11B, ZNF404, ZNF775

Column: uxae032_suppl_supplementary_data_s1.pdf-33-NEFM
Genes (40): ABCA7, AP5Z1, ARHGAP45, C2CD4D, CCDC61, CEP19, COL6A2, CYB561, DTX3, EVI5L, FAAP100, FBXL16, FBXL6, FSTL3, GOLGA6L9, GPR25, INTS5, JOSD2, KCNK6, KLF16, LRFN4, MIER2, NAPRT, NFKBID, PGAP6, POU5F1B, PRICKLE3, RAB1B, RECQL4, RHPN1, SLC29A2, SLC38A10, TBC1D3F, TBC1D8B, TMEM129, UNC13D, WNT10A, ZNF324, ZNF341, ZNF575

Column: uxae032_suppl_supplementary_data_s1.pdf-34-ADAMTS10
Genes (43): ABCB9, ADAMTS4, AMDHD2, B2M, BRSK2, C2CD2L, CEACAM1, CLSTN3, DOHH, EIF4E, EML3, FKBP8, FNTB, GSDMD, IL4I1, IRF7, LTBP4, MIGA2, MPV17L2, NPIPB5, PCBP4, PLEKHG4, PPP1R16A, PRSS53, QRICH2, RASSF7, RAVER1, RHOT2, SAC3D1, SIPA1, SLC12A7, SPSB2, SRGAP2C, TBXA2R, TLNRD1, TMA7, TMEM259, TOB2, TRMT2A, VWDE, ZAP70, ZC3H3, ZNF414

Column: uxae032_suppl_supplementary_data_s1.pdf-35-ACADS
Genes (36): ACAP3, AMN, ARRDC1, CCDC142, CCDC88B, CXCR3, DYRK1B, FBXL8, FKBPL, GPR152, HSF4, LMNTD2, LMTK3, LRRC14, LRRC45, LRWD1, MAMLD1, NSMF, PC, PGGHG, PI16, PLCB3, PLEKHO2, PYCR3, RABEP2, RARG, RPL36A, S1PR4, SLC22A17, SNRPG, SOCS1, SSH3, STMN3, TOR4A, TPPP, ZNF653

Column: uxae032_suppl_supplementary_data_s1.pdf-36-LOC105370333
Genes (38): ABCB8, ABHD16B, ACP5, ADAM8, ADAT3, AGAP4, B3GNT4, CACNB1, CHTF18, CYP24A1, DGKZ, DMTN, DUSP19, FRS3, HDAC10, IGSF8, KCNN4, KISS1R, KMT5C, LMF2, MAP1S, MUC1, NR1H2, ODAD1, PDLIM7, PRRT2, RASAL1, RPA4, SIPA1L3, SLC52A2, SLC9A3, SNAI3, SOAT2, SSBP4, UBALD1, ZBTB45, ZFP41, ZNF526

Column: uxae032_suppl_supplementary_data_s1.pdf-37-SPDYE10P
Genes (37): ACE, ANKRD13B, ARMC5, CARMIL2, DAPK3, ESRRA, FKBP9, HYAL1, IFFO1, IRF2BP1, LMNA, LTB4R2, METRN, MMP25, PDGFB, PGAM1, PIANP, PPAN, PRR22, PRRT3, RELL2, REXO1, SEMA6C, SGK3, SLC22A31, SLC35E4, SYNE4, TCIRG1, TELO2, TMEM79, TNFSF14, TPGS1, TREX2, TRIM46, UAP1L1, ZBTB7B, ZSWIM4

Column: uxae032_suppl_supplementary_data_s1.pdf-38-PMS2P9
Genes (37): ACTL10, ADAMTSL5, AIRE, BOLA2-SMG1P6, BOP1, CACFD1, CHPF, CKS1B, CLEC18A, CPTP, CYP4F12, DACT1, F12, FASLG, LHFPL4, MAMSTR, MXRA8, NHERF2, PAK4, RAB43, RAMAC, RAPGEF3, RNF207, RPL9, RPS27, RTN4R, SLC25A22, SLC26A1, SLC4A2, SOWAHD, SPDYE16, TMCC2, TNFRSF4, TRABD, UBTD1, UPK3B, WDR24

Column: uxae032_suppl_supplementary_data_s1.pdf-39-WDR86
Genes (31): ANKRD18A, BAIAP3, BRAT1, CASTOR2, CD70, CTU1, DMWD, EGLN2, FERMT2, FGF17, FOXJ1, FUT7, GCSH, HMGN2, ID3, JAG2, LRRC37A2, MRC2, OCLN, PARP10, PHC1, PHLDA3, SH3BP5L, SMN1, THEM6, TMEM102, TMEM132E, TMEM250, TP53I13, TSC22D4, VWA7

Column: uxae032_suppl_supplementary_data_s1.pdf-40-RPS3A
Genes (29): ABHD17A, ADGRB2, BORCS8-MEF2B, CCDC92B, CCR10, CDC26, CEMP1, EEF1A1, EFNA3, EGR1, ESM1, GJD3, H3-3A, H4C11, IL9R, LARGE2, LINGO3, LOC110384692, NBPF15, NHLRC4, NPIPB3, RASA4, RIMBP3, RNF217, RPL7, RTN4RL1, SLC13A3, SLC29A4, TMSB4X

Column: uxae032_suppl_supplementary_data_s2.pdf-0-Gene_Symbol
Genes (49): ATMIN, ATXN1, CD44, CDC42SE2, CHD1L, CTNNBL1, CYLD, DHRS4, DUSP12, EIF1B, EXOC6, EXOSC7, HEATR3, HSDL2, KANSL2, LANCL1, LNPEP, MRPL49, MTCH2, NT5DC1, NUDT13, OSBPL9, PHF10, PLAAT4, PRKD3, PTPRA, SEC24B, SECISBP2, SMG1, SRP72, SUCLG2, SUMO3, TENT4B, TGOLN2, TIMM23, TMEM147, TPK1, TRIM5, TRMT5, TTC32, URB1, UTP25, UTP4, VMA12, VSIG1, WARS1, WASHC5, WASL, ZBTB14

Column: uxae032_suppl_supplementary_data_s2.pdf-1-CAPN3
Genes (51): ADNP, ANKRD13A, ARG2, ATP6V1E2, AUH, CNOT1, CYP2R1, EDEM2, EIF2AK3, EIF2D, EIF6, FBXL5, FCHSD2, G6PD, GTF2B, HECA, IGBP1, IPCEF1, KTI12, MDM4, MYG1, NOP14, NR2C2, OLA1, PBX3, PDZD8, PIAS1, POLR2C, PRXL2A, RAP1GDS1, RBL2, RBMS2, REV1, RICTOR, RPL37A, SBDS, SDHAF4, SETD1B, SHMT2, SLC25A3, SMARCA2, SMCR8, SPIN1, THG1L, TMPO, TSPAN14, VCL, WDR11, ZNF169, ZNF622, ZNF639

Column: uxae032_suppl_supplementary_data_s2.pdf-2-ATG5
Genes (53): ADD3, ADSL, AFG3L2, ATF6, ATIC, ATP6V1A, BACH1, C12orf42, CD3G, CDS2, CEBPZOS, COX18, CTDSPL2, DDX1, DENND5A, DMXL1, ELF1, FIP1L1, FOXO3B, GPD2, HDIP1, IFIT5, IKZF3, ITGA6, KPNA2, MACROH2A1, MAP3K7, MFN1, MIER3, MRPL44, MRPS23, NDUFS3, NEK3, PABPC4, PCF11, PDSS1, PITRM1, PLEKHA1, POLR1B, PPM1A, RNASEH1, RPL23, SATB1, SLC5A3, SMAGP, STOML2, TADA2B, TMED10, TMEM256, TNRC6B, UBXN1, YY1, ZBTB1

Column: uxae032_suppl_supplementary_data_s2.pdf-3-ZBTB18
Genes (52): ACSM3, ADPRM, ANKIB1, ARHGAP19, ARL2BP, CBLB, CD47, CD55, CTAGE1, CXorf65, DPCD, DYNLT1, ERBIN, FBXO25, FUCA2, GCFC2, GLA, GMPR2, ITGA4, L3MBTL3, LRRC37A, LTAP1, LYSMD4, MAML2, MATR3, NUCLEOLIN, NUDT21, OSBPL8, PEPD, POLR1F, PSMC2, RPL12, RPS3, RTCB, RWDD2A, SHISAL2A, SLC16A7, SLC25A26, SLC30A9, SLC6A6, SLC9A7, SOCS4, SOD2, STX3, TBC1D5, TEX10, TMEM135, TRAF3IP2, TSR2, VOPP1, ZDHHC3, ZMAT2

Column: uxae032_suppl_supplementary_data_s2.pdf-4-COPRS
Genes (51): ABCB7, AK5, ATP8A1, BRF2, BRPF3, CDK2AP1, CEMIP2, CSNK1G3, DDX47, FAM107B, FHIP2A, GLO1, GRK5, GTF3A, HIPK1, IMPACT, IRAG2, KBTBD4, MAN2A1, MBNL3, MCM6, MSANTD3, MT1X, MTPN, MTURN, NCOA3, NDUFB9, OXCT1, PGM1, PIGC, POLR2B, PPT1, PTPRM, RBM3, SENP2, SHMT1, SLC35F6, SMURF2, SP1, STEEP1, STX17, SWAP70, TALDO1, TTPAL, UBE2J1, UBR4, VWA8, WDR48, XYLT1, ZNF738, ZNF836

Column: uxae032_suppl_supplementary_data_s2.pdf-5-FAU
Genes (51): ACSL6, APMAP, ARPC2, BAG1, BCL10, BOLA2, BUD23, CA11, CCNG2, CLINT1, CNOT2, CPNE3, DDB1, DNAJB11, EPHA4, FDPS, FEN1, G3BP2, GABARAPL1, GGNBP2, GHITM, HDAC1, HNRNPH2, HS2ST1, LDAF1, LRPPRC, LSM14B, LST1, MAPKAPK2, NAP1L5, NCOA4, NME1, NME4, PALM2AKAP2, PDHX, PITHD1, PLCL2, PPIF, PTAR1, PTPN9, QTMAN, RABL2A, SCML1, SEL1L3, SNRPF, STMN1, TBC1D15, TFAM, UBA52, UHRF2, ZKSCAN8

Column: uxae032_suppl_supplementary_data_s2.pdf-6-SAMHD1
Genes (52): ADPGK, AMD1, ANXA2, ASAH1, ATP5F1A, ATXN7L3B, COPS2, COTL1, CYRIB, DCTN4, DLG3, DYNC1LI1, EXT2, HSPA14, IGF2R, ITGAE, JAK1, JOSD1, KCTD10, KLF11, LRCH1, MAGED1, MLLT11, MSN, MT2A, MXD1, NKAPD1, PARK7, PDK3, PELI2, PGPEP1, PPM1G, PSMD14, RBM14-RBM4, RGS10, RPA1, RPL24, RPN1, SLC25A16, SMAP2, SNX9, SPTBN1, TIFA, TMX4, TOMM20, TSPAN3, TSPYL4, UQCRC2, ZNF32, ZNF496, ZNF664, ZNF839

Column: uxae032_suppl_supplementary_data_s2.pdf-7-SETD1A
Genes (49): APLP2, ATP11C, BECN1, C10orf143, CD79A, CSNK2A2, DNAJC13, ELL2, ETS2, FBXO33, FMC1-LUC7L2, HIVEP2, ITCH, LANCL2, LRRC8D, LYRM4, MAP4K4, MTA2, NUCKS1, PCCA, PCCB, PDCD6IP, PDIA5, RAB30, RFX7, RGP1, RPL35A, RPS11, SAP130, SAT1, SERPINB6, SFMBT1, SLC27A5, SLC39A6, SNW1, TGFBR2, TIPARP, TMEM191C, UROS, USP53, USP54, USPL1, YBX3, YPEL5, ZC4H2, ZDHHC20, ZFP91, ZNF518B, ZNF581

Column: uxae032_suppl_supplementary_data_s2.pdf-8-FH
Genes (51): ACVR1B, AGO3, BARD1, BBOF1, BBX, CAB39L, CAT, CBLL1, CCT2, CEP85L, CREBBP, CSNK2A1, DHRS3, DIP2B, ERLIN2, FAM227B, FAM228B, FBP1, FEM1B, FKTN, GANAB, GLTP, H2BC15, HIF1A, HSF2, HSPA1L, IFT52, LIMK2, MAN1A1, MSH6, MTHFD1, MTMR10, NCOA6, OSGIN2, OXA1L, PCYT1A, RNF114, RPS16, SERTAD2, SESN1, SFT2D2, SGPP2, SNX30, TCEA3, TLR2, TMEM183A, TTC5, VPS8, WASHC1, WDR76, ZSWIM6

Column: uxae032_suppl_supplementary_data_s2.pdf-9-IARS2
Genes (49): ABHD17B, AIFM1, ARHGAP26, ARMH2, BZW2, C12orf57, CCNB1IP1, CDK7, CENPV, CFL2, CNOT6L, DDI2, DDX28, DICER1, DTD1, DUSP10, EXOSC9, FHL1, FIS1, GNS, IMPA2, IRS2, ITPRID2, KDM3A, LBHD1, MAPK9, OSBPL1A, PDP1, PIGA, PIK3IP1, PRKCQ, RAPGEF2, RMDN2, SGMS1, SKAP2, STX11, TBL1X, TENM1, TPP2, TRIM59, TRIM66, UBE2E2, VWA5A, XRN2, YRDC, ZBTB2, ZCCHC2, ZNF460, ZNF557

Column: uxae032_suppl_supplementary_data_s2.pdf-10-LOC100507006
Genes (48): AGTPBP1, ARF1, ARHGAP32, ATL1, ATP1A1, B4GALT1, CDKN1B, CTSS, DAP3, EIF4EBP2, ENPP2, EPB41L2, GMPS, GRK3, HIVEP1, IFI6, IFNGR2, INTS14, KATNAL2, KLHL15, LCP1, LIPA, LRRC37A3, MCCC1, MCM4, MED13, MIEF1, NME2, PARL, PELO, RAB12, RIC1, RPN2, RTF2, RYBP, SARAF, SLC35F2, SMAD7, SNRK, SSR2, TFDP2, TRIAP1, TYW1B, TYW2, UXT, VHL, XPOT, ZNF410

Column: uxae032_suppl_supplementary_data_s2.pdf-11-PEMT
Genes (50): AGBL2, AGO1, ANKRD55, ARHGEF12, CCNK, CD38, CDCA7L, CERS6, CREM, CRYL1, CYB5R4, DDI2, DDX19A, EIF3H, ENO1, F5, GSPT2, HDAC3, HERPUD1, ICA1L, IKZF2, IL7R, ILRUN, INTS10, KLHL12, ME2, MIOS, MTHFD2L, NUP93, OSER1, PASK, PRRC1, PSAP, PTPN12, RABGGTB, RBMXL1, RCSD1, REL, RPL18, RPL8, SETD3, SETD7, SGTB, SLC11A1, ST7, TMEM123, TOMM7, UBE2F, VNN2, YES1

Column: uxae032_suppl_supplementary_data_s2.pdf-12-EXT1
Genes (47): ADNP2, ALYREF, ANO6, ANXA9, BAG5, BCL2L11, CANX, CENPB, CMTM8, DLAT, DPYSL2, DUSP16, FAM209A, FCRL3, GDF9, GPR3, HBP1, HLA-DPA1, IGF1R, IGIP, IL24, IPO5, KPNA5, LTA4H, MAN1A2, NEK11, NOMO1, PAPSS2, PER1, PHLPP1, PIAS2, PRDM1, PTBP3, RACK1, RALGPS2, RPL11, RPL27, SLC24A1, SLC25A36, TMEM107, TRAK2, TSC22D3, UBR7, ZNF24, ZNF417, ZNF438, ZNF605

Column: uxae032_suppl_supplementary_data_s2.pdf-13-ZNF8
Genes (47): ADGRE1, AHCY, AOAH, APH1A, ARHGEF6, ARRDC4, C8orf44-SGK3, CBL, CSNK2A3, DCAF4, DENND6A, EIF3K, EOLA1, EPHX1, EXTL2, FBXO36, FNDC3B, GALNT11, GRPEL1, H2AC20, HSP90AB1, JARID2, KLRB1, LAP3, LSM11, MREG, MTCP1, NDUFS1, PCBP2, PLAUR, PTPRJ, RASA2, RCAN3, RGS2, RNF144B, RPS12, SAE1, SCPEP1, SLC25A15, SUSD1, TAOK1, TBC1D31, TCTN2, TRMT10A, USP28, ZNF354C, ZNF525

Column: uxae032_suppl_supplementary_data_s2.pdf-14-AAR2
Genes (43): ALDH18A1, BNIP1, BTG3, CA6, CCDC17, CD209, CDNF, CSDE1, DHX9, ENOX2, ERGIC3, FASTKD5, FLNB, GINS2, GNE, H1-4, HFE, NUDT17, PIK3CA, PILRA, PMAIP1, PPTC7, PRDX6, PTDSS1, RBM12, RLIM, RNF139, RNF32, RPUSD2, SERPINE2, SLC15A4, SLC16A6, SLC2A9, SLC41A3, SSH1, SSH2, THUMPD2, TLDC2, YPEL2, ZBTB37, ZFAND2A, ZNF121, ZNF256

Column: uxae032_suppl_supplementary_data_s2.pdf-15-FRS2
Genes (38): AIF1, ATP1B1, ATXN1L, CCDC25, CCDC39, CDR2, CLP1, CMIP, CORO1C, CTNND1, EPB41L4A, ESYT2, EYS, GALNT1, H1-2, H4C3, MED1, MRFAP1, NDRG3, NELL2, NPIPA7, NRIP1, PAK1, PDE9A, PELI1, PRKAR2B, PSMD13, PTCH2, RAB20, RBM43, RHOBTB3, RPL22L1, SMG8, STIMATE-MUSTN1, TCP11L2, TOX, UHMK1, WAC

Column: uxae032_suppl_supplementary_data_s2.pdf-16-SCOC-AS1
Genes (41): BCL9, CABP4, CCNT1, CD244, CD9, CDKN2AIP, CHURC1-FNTB, EGFL8, EIF3D, EIF3L, FBL, H1-3, ITGA1, KDM4A, KLF4, LEPR, LY86, MAML3, MAP3K8, MCTP1, MED13L, MPP1, MT1E, MYLIP, NACA2, NFKBIA, NPIPB11, ODC1, PDE4D, PECAM1, PGD, PIK3R1, PMEL, PRPH2, PTPRS, REPS2, RMI2, RPS5, SMIM3, STON1, TSSK4

Column: uxae032_suppl_supplementary_data_s2.pdf-17-ZNF844
Genes (33): ATP5MGL, CCNY, CDK5R1, CEMIP, CIB2, CTBP2, CTSH, CXCR4, DENND11, FGR, GMCL2, LAT2, MGP, MOK, MPEG1, MYH10, NCF2, NOMO3, NPIPA5, PPIH, QKI, RASGEF1B, RIBC1, RNF130, RNF212, SCCPDH, SESTD1, SULT1B1, SYK, TMED6, USP30, USP7, VAV3

Column: uxae032_suppl_supplementary_data_s2.pdf-18-SIK2
Genes (33): ABCA10, ADGRE2, ANKDD1B, ATP10D, AXL, CD109, CD83, CYRIA, EIF5AL1, ERRFI1, GLUD2, GOLM1, H2AC15, HLA-DRA, HLA-DRB5, KLHL11, LAMB1, MEX3C, MGST1, MYO5C, MYOF, NPIPB2, PLTP, POC1B-GALNT4, PSPH, RNF103, TAF13, TGFBI, TNFSF13, TP53INP2, TRIO, TXNIP, UMODL1

Column: uxae032_suppl_supplementary_data_s2.pdf-20-KLF9
Genes (40): A2M, ACER2, AHNAK2, ATP8B4, CERKL, CHI3L2, CREB5, EDARADD, ERMN, FBXL2, FCGR2A, GALNT5, H3C11, H4C5, KIT, LAIR2, METRNL, MILR1, MOB3B, MYL5, NAPSA, NME8, PEAK1, PEX12, PLBD1, PLK2, POLR2J2, RSPH9, SPATA21, STAG3, STIL, SULT1A2, TBC1D12, TFEC, TNFAIP3, TYROBP, ZBED6, ZNF442, ZNF462, ZNF492

Column: uxae032_suppl_supplementary_data_s2.pdf-23-GPR27
Genes (30): ANKRD18B, ANKRD65, AR, CD19, CD300E, CD36, CTAGE9, CYP1B1, ENC1, FCGR2C, GCOM1, GNG3, GOLGA6D, KSR2, MSRB3, NCAM1, PLS3, RBAK-RBAKDN, RNF103-CHMP3, RPEL1, SHE, SIGLEC6, SLC16A14, SLC1A2, THNSL2, THSD1, TMT1A, TNFSF12-TNFSF13, TTC23L, TTK

Column: uxae032_suppl_supplementary_data_s2.pdf-25-LINC01623
Genes (30): ARMCX1, ARPIN-AP3S2, ASB12, CCR9, CD14, CD160, CRYM, ERVFRD-1, FPR2, GOLGA8M, GRAPL, HBA2, IGF2BP2, MIP, MYL6B, NPIPA3, OPRM1, PLA2G4A, RAB6D, RSPH10B, RSPH10B2, SAXO2, SH2D1B, SH3D19, SLC10A1, SLC7A7, TGIF2-RAB5IF, TLN2, VEGFA, ZNF729

Column: uxae032_suppl_supplementary_data_s2.pdf-28-SNORD58C
Genes (32): ACOT1, ASPNAT, BEX1, CCDC38, CD300H, CYP27A1, DGCR6, ETV3L, FCRL1, GAB1, GPR75-ASB3, H3C2, HBA1, HS3ST3A1, IGFBPL1, IGLL1, JADE3, KREMEN1, LOXL4, MAP2, MASP2, PLG, PRSS23, PYGL, RBP7, SLC24A4, SORBS2, TMEM17, TMEM178A, TMSB15A, TNS1, ZNF728

Column: uxae032_suppl_supplementary_data_s2.pdf-31-STEAP4
Genes (30): AMY2A, ANTXRL, BMAL2, BNC2, BST1, CHRND, EGR3, FAM107A, FCGR3B, GOLGA8F, HOXA10, IQGAP3, KIR2DL1, KLRC3, KLRD1, LPAR1, LPL, MECOM, NPIPB8, OR7D2, PKHD1L1, POPDC1, SUPT20HL2, TMIGD3, TNFRSF19, TUBB2B, WLS, ZNF479, ZNF860, ZNF99

Column: uxae032_suppl_supplementary_data_s2.pdf-32-HAS2
Genes (35): ACTC1, ADGRL2, ALAS2, APOBEC3B, ARHGEF28, CATSPER1, CATSPERD, CD8B2, CLGN, CXCR1, FBN2, FEZ1, ILDR2, KIR2DL3, KIR2DL4, MGAM, MRAS, NTM, NUAK1, PDHA2, PGM5, PKDREJ, PLA2G7, POTEF, POTEI, RET, TBL1Y, TCEAL5, TLCD5, TMEM37, TRIM50, TRIM6-TRIM34, TUBB3, WIPF3, ZSCAN5B

Column: uxae032_suppl_supplementary_data_s2.pdf-33-YY1P2
Genes (35): CD8A, CDHR1, CFHR3, CNTNAP2, COL19A1, CPE, CRYBB2, DCAF8L2, EMP2, GGTLC1, H4C12, KCNJ2, LHFPL6, LPAR4, MLC1, NBPF14, PDGFC, PPM1H, PRKCG, PRPS1L1, PRR4, RAB6C, RPL39L, S1PR3, SCGB3A1, SCN3A, SLC24A2, SOX11, SPDYE11, ST20-MTHFS, TCEAL6, TPTE, ZNF723, ZNF732, ZNF98

Column: uxae032_suppl_supplementary_materials.docx-4-Gene_ID
Genes (13): CREBBP, FDPS, GGPS1, HELZ2, HMGCS1, MED1, MVD, NCOA6, SEC24B, SP1, SREBF1, SREBF2, TBL1X

Column: uxae032_suppl_supplementary_materials.docx-5-Gene_ID
Genes (24): ACER2, ARSA, ASAH1, CERS4, CERS6, CLN3, CPTP, CREM, ELOVL1, GLA, GLTP, HTRA2, KIT, P2RX7, PLA2G15, PPT1, PRKD2, PSAP, SGMS1, SGMS2, SGPP2, SMPD4, SMPDL3A, SPHK2

Column: uxae032_suppl_supplementary_materials.docx-7-Gene_1
Genes (16): A2M, ALDH1A1, CD14, FAM20C, FBP1, FGR, GAS7, HES6, HLA-DMB, MPEG1, MRAS, PLA2G7, SREBF1, SREBF2, TGFB1, TYMP
